Gene lists read by software from the paper's tables and supplementary files (Rummagene). Names were converted to human gene symbols, whatever the organism studied; row order is not kept.

Genes (7): CCL11 CCL2 CCL3 CCL4 CCL5 CXCL10 VEGFA
Column: IID3-6-176.nxml--Mediator_1
Caption: of human mast cell lysates to quantify the levels of pre‐formed cell associated cytokines. CXCL**1**  Levels of pre‐formed mediators in human CBMC aChemokinesCXCL10CCL2CCL3CCL4CCL5CCL11Growth factorsFGF basicPDGF‐bbVEGFG‐CSFGM‐CSF

Paper: PMC5818443
